Paper: PMC10787118
Source: Rummagene, which extracts columns of genes from supplementary tables. Genes are given as human symbols even where the study used another organism, and not in the table's order.

Column: mmc13.xlsx-Organ-stage-specific_genes-Unnamed_2
Caption: Supplementary data 13
Genes (487): PHLPP1, EPB41L2, CRLF1, GEMIN4, GUCD1, NOTUM, SCO1, EMP2, LMO7, IRF2BPL, LAMP3, FDXR, ISCA2, MYBL2, SLC4A3, RYK, SLC22A25, DBH, HNRNPA3, SOBP, AHSG, PCDHGC4, NKX2-5, GAA, MYL4, VPS9D1, NPW, PABPC1L, PAIP2B, SSBP4, C1QB, MTCL2, NR2F1, NPIPA6, RPLP2, COLEC12, ABCC1, ADCY6, NBEAL2, PTGDS, LRRFIP1, ITGA8, RASSF4, PCDHGC5, PKLR, TAF13, THBS4, CKM, WDR76, HEG1, PKHD1, NDNF, PKP4, LIMK2, GP9, DFFA, EHBP1L1, CAMK2N2, C1orf116, UGDH, USP34, SNX22, SNED1, CNN2, HOXD9, SHANK3, C2CD4B, TPM4, PAPSS2, CD47, ZGPAT, TBX4, OIT3, TBC1D16, ICAM5, SCARB2, ABTB3, SPATA13, KCNS3, TNNI3, RNF215, ZNFX1, PARD6G, NPR1, CABIN1, TRIP12, NINJ2, BMP7, DEFB1, DPYSL4, SLIT2, HDAC5, SNTB2, PNRC1, HES1, IL6R, FTCD, GNAI2, MYH7, TAL1, FAM107B, PTGES, MYO1B, DCDC2, AFMID, PCDHGA12, NUCB1, HEBP2, SERPINF2, EIF4G2, GNPAT, OBSL1, VCAM1, PEMT, GATA4, GPC6, TRA2A, POLE3, CAGE1, TCF21, HBP1, SEPTIN5, CCN1, XPO1, ST14, SPC24, PNPO, KAZN, DTX2, TAP1, NAB2, TNNI2, HNRNPA2B1, PLEKHA7, TWIST2, ATXN1, PLXNC1, STAR, ACTMAP, PPA2, RRAD, ZRANB2, FEM1B, BNIP3, TP53, TGFB1I1, MAL, KIF1A, RBM20, RTKN, PARD6B, HSP90AB1, CCL21, WDR74, SLC35B2, ANAPC16, XIRP1, PTPN12, PRXL2A, LSMEM2, FOXA2, CELF1, DYRK1B, SLC35B4, TADA3, ALDH6A1, ITIH1, POU3F3, C14orf180, ELP2, BCL2L1, A4GALT, C1QC, EPB41, ATP5MC3, SIRPA, TFRC, PAQR5, INTS5, HLA-F, GPRC5A, FGF12, ADAMTS16, HOXD8, TBX5, PRODH, MYO18A, AAMDC, BPTF, SYNPO2L, ALDH1L1, NPTXR, EEF1B2, AOC1, SPTSSA, TMEM52B, PLEKHO1, C18orf32, MBTPS1, YWHAQ, FBXL15, DENND2B, ELN, PPP1R12B, ERO1A, RBFOX3, PLEKHG3, AK2, MDFIC, CD55, ADGRL2, SEL1L3, UQCRFS1, JPH2, PTGER1, CARHSP1, ZBTB16, C7, HIF3A, EGLN3, ALDH3A2, PCDHGA3, OBSCN, ZEB2, LPP, HSPB2, TXLNB, TEX22, PVR, CPAMD8, PARN, SLC2A13, USP33, MAP2K3, METTL24, ARHGEF28, PAICS, SELENOP, HLA-E, ENTREP1, PCDHGA5, MSLN, APOLD1, PTGER3, SLC16A10, CDH6, MRPL46, GLUL, PTPRU, NUAK1, CRAMP1, ITIH3, RPS16, MMP15, PLEKHH2, PCDHGA7, PYGB, SHANK2, GPRC5B, SLC1A2, RAB11FIP5, FKBP8, CAVIN1, ATP7B, FGL2, PCDHGB4, ACTN4, MATR3, DDTL, MYLK3, RHOD, RPS3A, ZNF611, LDB3, C8G, DDX17, PCDHGA8, FAM174C, FAM117B, PCDHGA2, TSPAN13, MALSU1, PCF11, SACK1D, FYCO1, ACTR1B, STON1-GTF2A1L, MTHFR, CLIP3, SPTY2D1, PABPC1, SAMD11, TEAD3, IFNGR1, DNAJC21, SEMA6C, SMARCA5, PCDHGA10, MCRIP2, HTATIP2, ATP11A, PCDHGB3, BMP2K, EMILIN1, CITED4, PAPLN, JCAD, SLC12A2, CTHRC1, EGFL8, SOX12, CCBE1, STARD9, DMAC2L, ALDH2, UAP1L1, ATP2A2, HSD11B2, KBTBD11, NPEPPS, PCDHGB7, NMRK2, TSPAN9, BTBD2, WNT4, ORM2, B4GALNT3, PCDHGA11, MAVS, TSPAN32, HERC4, MYO18B, WASF3, NCKAP5, PAX2, EEPD1, SET, AGT, PDXP, SIGLEC11, STON1, GHDC, FKBP10, TBC1D12, LIME1, HAL, FOXC2, CRLF3, SLC41A1, CDH16, OGDHL, SFTPB, PDGFRB, FZD8, ALDH8A1, TRNP1, RTN4, EFNB2, RARRES1, PLXNA4, LLGL2, LPCAT1, PCDHGB1, CST3, CAMK2G, KLHDC2, TOX3, STAT3, FBXL16, PEG10, CXCL16, CPT1B, SHMT2, DHTKD1, NKTR, ENDOG, TTC7B, QKI, MYH9, VIPR1, NR4A3, FDX1, CCNF, PCDHGB6, UBE2K, PCDHGA9, PCDHGA4, ADGRG1, TCP1, GATAD1, CYB5D1, HSPB7, KCNK3, IFI27, INAVA, CRTC3, KLHL29, RPL17-C18orf32, CREB5, ZFTRAF1, TTLL12, TLE1, PCDHGB2, PDLIM5, HFM1, SLC47A1, POFUT1, COL9A3, ARHGEF40, TRAK1, DNAAF9, COL13A1, YPEL1, GAREM1, NAMPT, LZTS3, MAPKAPK2, UBR5, IRS1, PLBD2, CEBPA, ECE1, STK11, PKN2, SLFN5, PLXNA1, LAMC3, MCM3AP, APBB3, SLC23A3, TRPM4, WNK2, PCDHGA6, CFD, MIMS2, TRUB1, CRIPTO, DNAJB5, DYNC2I1, SHROOM1, SMOC1, APOL2, MAF, TRIM8, RNF144B, CYB5A, SORBS2, MACF1, RASD2, TDRP, EMX1, ZFPM1, RPS9, FOXF1, H2AC6, GPC1, ANXA11, WDR24, TFCP2L1, NCKAP1, SPTBN2, PCDHGC3, PCDHGA1, ATP13A3, SLC19A1, CAVIN4, TFG, GUCY1A2, SRL, SEMA3F, TFF3, AKNA, FNDC10, JAK2, ECEL1, HNRNPU, MSMO1, SLC22A17, APOC4, BSCL2, PODN, NDUFS1, ABHD17B, P3H1, FOXC1, ACTN2, SOAT1

Column: mmc11.xlsx-CEBPB_targets-Table_S5_CEBPB-targeted_Alu-proximal_genes_in_foetal_kidney; mmc11.xlsx-CEBPB_targets-Unnamed_1
Caption: Supplementary data 11
Genes (9): EPHA4, GDF15, ZNF385A, ADAP1, WTAP, BTBD19, PLA2G4C, FURIN, FBLIM1

Column: mmc14.xlsx-Coordinate_regulation_groups-Unnamed_2
Caption: Supplementary data 14
Genes (2017): CDC45, NDUFS1, ZNF770, PAX2, LHFPL6, NDNF, PXK, UGT1A6, TMEM17, TAB1, PODXL, EFEMP1, STC2, OTULINL, NYNRIN, KIAA1755, PNPO, SLC25A15, AAMDC, H2BC15, DPY19L4, SEMA3E, LHX2, MTNAP1, ART4, CNOT8, SFTPD, A4GALT, TIAM1, TMEM263, TMEM52B, ZNFX1, PTPRG, MLLT11, KCNN2, PTDSS1, PRDM6, ACAT2, VCAM1, SERPINA10, HBB, ACKR3, HLA-DOA, ACP2, FAP, APOC2, LCA5, FBXL16, FGF8, APOA1, TXLNB, TTN, HOXB6, GDF9, SMIM1, MFAP4, C1orf116, C6orf136, FAM111A, MYH7, AKR1B1, RAB40C, ABLIM1, ETNK2, OR51B4, CFAP298, SOX9, MITF, SP3, NT5DC3, C8orf33, SF3B2, MLXIPL, SLC19A3, MAG, SEPHS2, IGF1R, MPC2, RAB11FIP5, ISLR, APOE, CEP112, ZNF19, SAMD11, PSCA, ADIPOR1, JAG1, PTPN12, DCDC2, UBR5, TTR, GGH, KHK, LRRC8C, ARHGEF17, TSPAN9, EVA1A, CCR6, C1QTNF12, STARD9, TMEM14A, SLC30A10, PPM1H, CLDN9, EXOSC7, MBIP, ADH1A, COL8A1, RPH3AL, VWC2, EMC10, ARHGAP5, ERI2, ZSCAN32, KLHL29, GZMB, AOC3, SLC4A11, POLD2, CIDEB, HOXB4, WTIP, TMED4, ITIH3, ABCA7, IQCH, CFAP119, CNN2, MYL6B, TRIM46, EVA1B, GAREM1, JPH2, ZNF473, RNF145, DENND2B, PNRC1, GATA4, HTRA1, ADCY5, HMGCLL1, GYG1, MAD2L2, C3orf85, NAA80, TMEM39B, ADAMDEC1, EPHA7, PURA, PLEKHA2, UNC45B, PLCXD3, TPST1, SEC31B, ADAM19, NPPA, CDH6, SGPP1, NDUFA5, SCN5A, ABCC6, ZSCAN2, ZNF705A, GPR87, PLEKHO2, HOXA9, SRCAP, SEMA6C, RBM24, RAMP1, SLC6A4, TBX4, CHRM3, MEIOB, SLX4IP, RSPO2, RHOBTB2, FOXA1, MTF2, RAMACL, PTGER3, CARMIL3, TEKT5, BPGM, EPS8L1, PHLPP1, ORC4, CTHRC1, TRIM14, CIART, NELFE, AHNAK, HOMER1, TENM3, TUBG1, CLPSL1, APOB, LSM14B, ECE1, WIPF2, HERC4, AKIRIN1, RSPRY1, CASZ1, DAAM1, GBP6, SNX8, LGALS3, PMEPA1, HFM1, C1orf115, AFM, TINAGL1, SPTBN2, TDRP, ECEL1, KLHDC10, RETREG1, SLC25A30, CPB2, NOP53, ARID1A, COG2, ACAT1, ISM2, SLC6A1, PLVAP, PRRC2A, USP46, MAP3K21, CPAMD8, VAV2, ATP13A3, GPR176, PEDS1, IGF1, FGA, RAB29, RGPD3, KCNA5, SLC66A2, BTD, HACD1, SLC39A14, APOLD1, SYT2, ZNF286A, S100A10, FBXO32, AHDC1, BPIFB2, PHC1, EIF4B, NIPSNAP1, MAP1LC3B, PPP2R2B, NPDC1, COL18A1, VSTM2L, HMGCS2, TMEM171, FSIP1, LMTK3, KLHL31, SLC17A4, TSEN2, STARD7, CTSE, SLC2A4, SQLE, YTHDF1, SRGAP2B, DPYSL4, CBLC, MLF1, B3GAT1, MYH7B, ADGRG1, ICAM4, TMIE, FGL2, COL4A4, BMP2K, POLR3F, KIDINS220, CDC42EP5, PIP5K1B, ATP9A, ITGA4, GPRC5B, COXFA4, KCTD11, DPY19L2, KRT6C, YWHAQ, ZNF543, TMEM176A, NPTXR, SURF4, WNT11, GPR135, RARRES1, RAB3D, CEBPA, CYP3A5, FHL2, TACC2, COL14A1, MYL2, RNF31, NCDN, A1CF, ZNF304, PCDHGA2, SAMD5, CDCA7L, OR51E1, HMGN1, ALDH8A1, ANKRD54, SELENON, VEGFB, PAQR7, BCAR1, MYLIP, HSPB2, CLEC1B, NR2F2, FAM221B, PLA2G1B, GFUS, FAM184A, SERPINC1, CRYBG3, CLCN6, NOTUM, SLCO1B3-SLCO1B7, TMEM140, PTGDS, KHDRBS2, ZBTB47, PCDHGB1, KIF1A, SLC35B4, MYADML2, IGSF23, EXOSC2, WNK4, THSD4, SPATA13, MON1B, MANBAL, ADRB2, EPS15, FOXF2, TBKBP1, PXDN, GOT2, TYW1, SLC16A1, FAM78A, DHFR, QPRT, LPIN2, HHATL, MASP1, SFTA2, FHDC1, CHSY1, GCDH, PKDCC, QKI, KLHL40, PWP1, ALDOB, CHCHD10, AKR1C2, SGCG, NAB2, RHOQ, ZNF772, SUFU, DLX5, CDH11, RIMKLA, DCAF11, GATM, RABL2A, TNPO1, SLC6A11, ASGR2, HIPK2, SLC26A3, EHHADH, PARPBP, DLL4, DMWD, SLIT2, TANK, PLEKHG3, CYP8B1, SPACA6, CD3G, CFI, HOXA11, CFHR3, WNT5A, ZNF446, PPTC7, PRR14, SAMD4A, GEMIN5, LRRC1, SERPINA1, FAM76A, LRRC53, CAVIN3, MFSD2B, ADAMTS17, SMIM14, HSD17B7, MOB3A, POU3F3, LGMN, ARRDC2, SOCS4, TGFB1I1, CD19, AQP4, IRF5, DIRAS1, NMB, PCF11, MSLN, NAV1, SPMIP5, TBCB, NARF, SEPTIN9, ZNF146, COL13A1, PEX6, INSYN1, LMOD3, SPATA25, MLYCD, SCUBE3, ELOVL1, ZKSCAN5, RSKR, ID4, PDLIM5, AQP2, CD36, HPR, SLC35G1, SUPT7L, PDGFA, SLC9B1, ABLIM2, STK32C, DHDDS, BDH2, USP2, CPEB2, C1QC, MTCL3, CPEB4, SOX11, ABHD17B, TUBB1, RAPGEF1, CUTC, MFNG, ANGPTL3, TYROBP, SEPTIN5, GLTPD2, ZNF763, DTX2, MSH3, GALK1, METTL24, APLF, ECI2, RNF207, GYPC, SMIM8, TRIM58, SCARB2, MYCBP, TUBB6, ADCY6, DCAF7, NNAT, FRMD5, CAPG, LCK, ZNF48, POR, IGFBP1, B9D1, QSOX1, ESRRA, HBE1, IL6R, PTGDR2, RCL1, DNASE1L3, NUAK1, SYNPO2L, EFNA1, SLC8A1, RING1, PABPC1, E2F2, TRUB1, TMEM132A, WDR83, MCTP2, PIK3CG, SLC25A37, EIF2S3B, TRIM55, TMEM26, ZNF629, ANKRD7, TAP1, THAP8, CLGN, NHERF1, TP53AIP1, CRTC3, SULT1E1, SYNDIG1, POPDC2, SLCO1B1, ALDH1L1, DYNC2I1, TRAFD1, MPST, MAF, GCH1, COL2A1, LRG1, HOXC11, FGFR1, CDH16, IL33R, PSD3, RBM38, ANKRD63, TSPAN33, C16orf96, LOC124903372, PLXNC1, RUNDC3A, P4HTM, PLA2G4E, SGCB, SLC38A4, SCIN, NAV2, NKAIN4, LAMC2, UTP14C, MYO18B, PAQR5, LPAR1, CRAMP1, GSTA1, ATP10A, NUPR2, TOM1L1, EDNRA, CDK14, TMTC2, POLN, MT1G, TEKT3, PYGB, USP42, PLAT, PRR3, TBX5, CRLF1, EHD2, PDZD2, ABCA10, FNDC3A, TNNI1, DNAAF2, TRNAU1AP, COL4A2, TUBA8, SERPINA3, LY6G5B, CLDN19, PDZK1, EPAS1, TFF3, HES1, INAVA, ST3GAL4, FNIP2, CYTH2, PDZRN3, TMPRSS2, WBP1, USP13, MAP3K5, SHANK3, IFI27, INPPL1, GLUL, GPC1, HOXA3, MEX3C, MYL4, NCKAP5, SOAT1, RDH10, NXPH2, ADGRL2, VHL, IL2RA, FGFR2, SIRPA, TBX2, ITGBL1, THBS4, GRHL1, F12, PIWIL1, PPP2R3A, INKA1, ICOSLG, URB2, SLC19A1, FOXC2, TBX20, DPP6, NPR1, SMAP2, TBC1D22A, PRR12, ZNF765, ZNF611, SPATA33, ABCC11, SPTY2D1, PPA2, RASD2, HOXC4, DNPH1, ZBTB16, LGALS3BP, CDC5L, DHCR24, APOA5, DGUOK, LMO4, FBH1, COL9A2, GIMAP4, PHYH, TCF21, KBTBD11, CLEC4G, POGLUT1, RBM23, HMGCL, STK24, CHD8, ACSS1, VCL, CCDC141, EMC3, MLIP, ARK2N, PCDHGA1, IRX2, PCSK6, MAPKAPK2, RNF121, TBC1D16, KIF12, SLC25A42, SMARCD2, TRAPPC2L, OVGP1, TRAK1, HGFAC, TCF4, MAT1A, NR1I2, NPAS2, SMIM24, RAB11FIP3, TNC, SACK1D, SSR3, COL6A6, SYT15, PDZK1IP1, PKP2, FBXO7, HSPG2, GNAI2, SEC61A2, PI4KA, FREM3, NADK2, CENPO, SOD3, C3, CNGA1, PGR, FYTTD1, EYA3, APOH, RGS3, CHRNA2, LST1, MYH9, FAM171A2, KLC3, FGF17, CFAP95, CCL13, KLHL20, CD68, TP53INP2, NPPB, SLC6A18, SLFN5, CPM, SLC44A1, METRNL, SMOC1, HAGH, PTCD1, ZNF718, SPATA2, IFNGR1, ANO1, NRXN2, C1orf226, RD3L, CPS1, WNT7B, BUD23, GJC1, ANGPTL2, AFAP1L1, LLGL1, CAV3, RASSF4, MOAP1, NFE2, APOA2, TTI1, LRRC37B, APCS, TAF11, PPP1R11, MARCHF7, ABCC4, MYOCD, FGF5, NPEPPS, HAL, BBOF1, KIAA1217, GCK, PPP1R3B, FOXA2, KCNJ4, NMRK2, RCOR1, TNRC18, BRINP2, DENND1A, IFI44, MSANTD2, NR4A1, FUT6, MZT2A, GC, GP9, CAPNS2, LRWD1, HPX, TENT5C, ABI2, FABP1, RHOV, ACADSB, CRYAB, ZNF665, MAP7D1, SNAPC3, C8A, PKP4, MAML1, ZNF736, SRPRB, ARHGAP10, IRF2BPL, TRIM15, MAN1B1, FGG, HOXD11, H2BC12, ITGA8, LAMA5, CCNI2, GBX2, BRD3, GOLM2, PABPC4L, SELP, ACTN4, H3C12, ACOT12, TTLL12, R3HDM4, AKR1C4, TRPC6, RIC3, ZBTB49, SEMA4B, RYK, HES4, SIGMAR1, SYS1, CCDC92, GID4, RPL17-C18orf32, EPB41, CAPN7, FGFBP1, NEXN, SLC12A3, SUPT6H, HDAC5, EEF1A2, ZNF324B, TRIM39, TOX3, DAAM2, PCDHGA4, EMILIN2, MSMO1, IQGAP2, SLC43A1, UROC1, KDM2A, CNN1, SLC35E4, RREB1, ALDOC, COL5A1, ST14, LRRFIP1, MAVS, ZNF547, MACO1, LLGL2, ZNF503, GOSR2, VLDLR, CERS6, PTEN, HOXA2, ACAD10, H2AX, CYP4F3, GRAMD4, VPS45, COL6A1, SHISA3, DPF3, CASTOR1, PROM1, ZC3H10, CD55, KANK2, ING1, SLC7A1, MPP7, ITGA7, ARHGEF5, SCARF1, ATP11B, SDC1, HBG2, HOMER3, PCDHGA6, UBTD2, PLIN2, SPINT1, KCND3, GDPD3, FGF12, SLC25A20, MGAM, ABTB3, CLIP3, CFB, HOXB2, SNED1, CLIC3, FASN, BNC2, PRRT2, AMACR, SLC26A9, ONECUT1, B3GALNT1, ANXA11, FREM2, TRIO, IL17RD, COTL1, DBNL, RNF144B, ACACB, MFGE8, FRMD3, RIPK4, PRTFDC1, SLF2, RAB18, FZD1, DPM2, FBXO40, MIGA2, CAV2, CXCR4, ADH4, SLC41A1, XAF1, STATH, PRKCB, SPEG, AKR1C3, AFG3L2, RADIL, WNK2, HLA-F, MYLK3, LYPD1, INO80B, FBN3, ACAA1, TSPAN13, SORBS1, PARD6G, CRIP1, TTC7B, NRG2, SLC17A3, FADS2, UGDH, SKAP2, ALDH2, FIGN, FTCD, CADM1, PDCD11, CYB5D1, WDR24, CTXN1, TBC1D12, RNF130, SLC27A2, DBI, CDKN2D, CHMP4A, KAZN, RASD1, SMG7, RBP7, ECM1, ZNF207, SLC23A3, SPC24, MTHFR, SEMA3F, NDUFA6, LMBR1L, AJUBA, DCAF17, HASPIN, MGAT5, C5orf46, DMAP1, ISX, TPBG, BLVRB, AGFG2, NPHS1, ITM2C, HSD11B2, ZNF16, EHD3, NDRG4, PEG3, MCRIP2, PFKP, RNF44, COL5A2, LDHB, ANGPT2, NKX2-5, PCDHB10, SHANK2, SP100, ADAMTS1, TMEM267, FGF7, HDGF, LRRC32, CFD, SSTR5, NRIP1, MAP6D1, PLK2, UBN2, PRELID3A, SNAPC4, IDO1, CALU, B4GALNT3, MFAP2, PPDPF, CASC3, IFIT2, MUCL3, TNNC1, SHC3, MIMS1, OVOL1, GALNT16, MAML2, C1orf210, CABIN1, TCAP, CYP3A7, ANKZF1, CASQ2, USP34, PAPLN, SERTAD4, SFXN2, PHRF1, PCDHGA3, MB, POPDC3, LTBP1, MRPL53, IGSF9B, KRABD3, ADAM11, IKZF1, AGT, TSTD2, FDX1, FBP1, MAPK7, ATP2A2, NREP, C1QTNF2, NKTR, KIAA0408, MED23, CCL2, GRK1, AMBP, C1QTNF3, ACSS2, NPIPA6, SPG21, ALB, OSBPL10, FOXF1, UNCX, FZD6, CAPN5, PHF21B, PMP22, B3GNT4, PIK3AP1, PEG10, ASB2, ABCD3, ICAM5, MMP15, SERPINI1, CDH1, ADH1B, PPOX, RFTN1, TMEM132B, CRIP2, ZSCAN25, CSNK1G2, TMEM163, ETV5, PRPF6, SFXN3, TTL, ITGAL, PARVA, GATAD1, SLC4A1, SRL, GJA3, TM7SF2, LRRC8B, TMEM138, LAMC3, ZNF587B, KCNE1, CFH, BHMT, PLN, ZNF106, PRKAR1B, ANKRD22, BCL2L1, TAL2, SULT1A1, CDIN1, VIPR1, ATP5F1B, GPR137C, ENC1, PFN2, ANKRD42, ZNF189, ADI1, PCDH17, XPO1, TNFAIP1, ADRA2C, F7, RNASE2, TGIF2, TRNP1, SERPINA5, CWH43, OSER1, NR4A3, EPB42, UNC5C, CXCL16, KCTD1, PMS1, SNX22, PODN, KCP, MYBL2, FDFT1, ABCB10, TCP11, FAM117B, TMEM132C, C2orf72, LRRTM2, SPAST, NCS1, ZNF334, NASP, FCGR3A, COL9A3, NR2F1, SYTL3, SPIRE1, HOXB7, PPARGC1B, CSRP3, PCDHGA12, HTRA2, HOXB5, MFAP3, CYP1B1, HAAO, SCARF2, XPR1, POFUT4, ANXA2, CSAD, UAP1L1, VIPAS39, RNF150, PCDHGA7, ABHD18, EPB41L2, FNBP1L, TFR2, SERPINF1, SLC22A10, ITGA2, TEX26, FARP1, CRY2, SLC22A25, RUNX1T1, TENT5A, HOXB9, OIT3, CCNA2, ECI1, USP15, RBP4, LMO1, MINPP1, TNS4, SLC14A1, ERFE, TREML2, ALAD, SMKR1, THY1, CDC42EP3, CLIC5, MIOX, CDH4, G6PC1, SYT6, CLSTN3, ACVR2A, CASP8, SLC12A2, ADGRF5, CACNA2D1, RUSC1, MYL3, ZNF516, AGXT, ENTPD5, NMNAT1, BAG3, AOC1, ENTPD6, SPINK5, TNFRSF11B, NFIX, HSPA12A, MLLT10, CYP26B1, DEFB1, MVB12A, DVL2, LPCAT3, GPRIN2, FOXJ2, OGDHL, MCM3AP, HIP1R, CD207, UNC5B, PSMC5, CDS2, GBA3, RASL12, CCNF, CD276, GALNT3, RHBDL2, EIF4G2, CNOT11, GASK1B, LIMK2, TMEM170B, RILPL1, PCNX2, MAP2K3, COL16A1, MYZAP, KLLN, KLHL21, CYFIP2, SULT4A1, HOXA1, NPW, NOTCH3, SLC1A3, GABRA4, PLXNA4, ATOSB, SEC24B, ORMDL3, IFT43, LZTS3, KNL1, SFTPA1, OBSL1, TFCP2L1, CRACD, FAT1, SUCO, SEMA6A, UFM1, ADGRA2, ZFP36L2, SALL3, MDFIC, SDK2, ZFAND2A, TMEM144, DNAJB5, ACAD8, HOXD9, LRRC4B, KRT7, CAVIN1, LRRN2, FAH, KMT2A, HOXC6, ECRG4, PLEKHO1, TTC39C, GFI1B, ARFGEF2, NUMA1, GPC6, XPNPEP3, ITPKC, ESCO1, LRIG1, JAKMIP2, HOXD4, PARD6B, PCDHA4, CD47, LRRC39, PABPN1, PSPN, LPCAT1, IGSF8, KCNC2, CFHR2, ACBD7, JCAD, LY6K, FKBP10, CD109, JOSD1, GIPC2, ZC3H7B, ENHO, KIN, PNMA8A, ASCL2, ZMAT4, PARD3, ASPG, TUBB2B, PLEKHH2, ANKH, AKNA, TTPA, PHACTR1, DCLK2, PHAF1, THBD, CCBE1, EEPD1, PLXNB2, S1PR2, CREB3L3, DNAJC9, EXTL3, EREG, WASF1, RALBP1, PALM3, FAM53C, HAND1, ADAMTS16, CACNA1H, P2RX7, ORM2, ASB10, TAFA5, YJU2B, HBQ1, DNAJC5G, NMNAT2, SESN1, CUL1, C7, MBL2, ITIH1, ICA1, IRX4, RAB13, ALMS1, LIMD1, FNDC10, PAX8, XKR4, ASAP3, METTL6, NAT9, NHSL3, SORCS1, STRN4, APOC3, ZNF804B, MYADM, SNTB2, GSN, AXIN2, SLC4A3, CPT1B, LILRB4, STK11, HACL2, CD248, ATP11A, EDEM1, ALDH3B2, LYSMD1, SPP2, ESPN, KLF1, SPTA1, KATNBL1, MYO18A, MARCHF11, PRADC1, SEC11C, SUGCT, SEC24A, DUSP8, FOXL1, A2M, ADAM15, DTWD1, C1QB, RRM2, PKN2, MBD5, COLEC12, TAT, HOXA4, SALL1, C9orf40, BMP7, RBFOX1, PDE6B, CD14, HMMR, PLEKHA7, DMXL1, MCAM, ZFP28, NDUFAF4, COX6B1, AKR1C1, CRP, EMX1, WBP1L, AMTN, RASSF9, TSHZ3, TRIM10, ANGPT1, DHCR7, STRN, SOX18, UBE2Q2, CPXM1, NKX2-1, GLS2, MIMS2, KNDC1, RHD, CHMP4B, PRG4, DMTN, SLC2A2, CES2, C2orf92, ORAI2, TRAF4, FZD8, FOXD1, TGM2, LRRTM4, HEMK1, WFS1, GPT2, MOXD1, AARS2, ZG16, FAM181B, GPAM, DLK1, MTCL1, QTMAN, TRIM8, PKHD1, HCN4, AIF1, SAP30L, EFNB2, KANK4, B4GALNT4, MYO1B, SEMA5A, NAA30, MAN2A2, CYP4F2, SUSD5, FBN2, HNF1A, ADH6, CLDN10, OR2A2, SREBF2, EPN2, USP28, LAMP3, ASNS, LIX1, CACNA1C, TYRO3, SHH, PIGQ, RAB21, RBM47, TFAP2A, IGF2, TSPAN32, ADH7, TRPC4, SSBP4, JPH1, CYP4A11, MMP14, UVRAG, LDB3, CIAO2A, ZNF200, BDNF, AGPAT5, LEPR, GAL3ST2, PAICS, UBOX5, VWF, EEF1AKMT3, SLC45A1, LDLRAD4, HOXB8, FBXO17, ZNF596, SLC25A48, MECOM, LFNG, ZNF385D, ALPK3, CSGALNACT2, SAMD4B, TMEM174, PACSIN3, TCERG1L, ZNF429, KCNH2, C14orf180, IRX6, SYT3, MSRB1, SFT2D3, FOXA3, SCD, SMARCA5, EXOSC3, GEMIN4, ZNF607, DNAAF9, ABCC1, PDGFRB, AEBP1, KIF13B, MB21D2, TEX9, VWA5A, FAM222B, HSPB7, SLC10A1, HTRA3, SERPINA4, MT1A, CSF3, SEZ6L2, ARHGEF10, SCAMP4, ZNF333, DHRS7, CRB3, ACO2, SPAG5, NPC1L1, MEGF6, LGR4, CA11, MYNN, ALDH6A1, MTUS2, IGFBP5, HINFP, DACT3, PAH, SMTNL2, ZSCAN31, GLDC, ELP2, TRIM38, SLC15A1, ZNF410, ZFPM1, ONECUT2, TMEM63B, OGN, ACKR1, NKX2-8, SPMIP4, GALNT4, KLHL38, SPRY1, CUBN, CDH2, TNNI3, C18orf54, CMPK2, LURAP1, MOSMO, NEDD9, DMAC2, CLDN3, HRC, NAGS, ENTREP1, SEL1L3, DCTD, MAL, WDR48, NBEAL2, KBTBD13, YIF1A, ROR1, MPZL2, GRIN2A, AHSG, PTGER1, FADD, DCAF12, SERPINA6, SLC25A22, PROM2, DCAF4, HLA-E, CAVIN4, GPRC5A, TBX19, IFT46, KLC2, LTBP3, CNPY4, NES, DNAJC17, ZNF432, TMOD1, LPGAT1, CORO6, TLE1, CLDN1, SULT2A1, GOT1, HOXB3, MOG, KCNJ12, MACF1, ACE, MTFR1, TXNRD3, ZNF808, SENP7, MNT, ENPP3, STX4, DIPK1C, SHANK1, GPNMB, DDT, RBM20, SPMIP6, SLCO1B3, TFDP1, CASP10, FMO5, ZNF749, PLAC8, ZNF423, TPPP3, AKR1D1, DCUN1D2, ITGAV, TCP11L1, ZNF343, FAM162B, EBF2, TECRL, PRIMPOL, RETREG3, CTSD, LRGUK, CTSA, ARSI, SFRP1, SFTPB, ZNF90, LARP6, CTF1, INMT, DPEP1, RNF169, CRAT, MXRA7, EGR3, LSMEM2, RNF186, DAPK3, TMEM158, SCRIB, ELFN1, SLC30A9, KIAA2012, TMSB10, PTPRH, PPFIA4, CCDC106, MDP1, DHX38, SNORC, IWS1, HOXA5, LRRC10, SLC22A17, DCLK1, ZNF362, MYBPC3, NNT, TFRC, DNAJB9, ZBTB37, PAIP2B, ETFB, SBSPON, PPP1R12B, PCSK2, NR1I3, ACTN2, SLC3A1, PCYT2, WNT4, NUP210, ST8SIA3, ALG8, ZNF839, SNX15, KRT222, TFEB, HIKESHI, IQCC, AMN, MDC1, ELOVL6, SLC22A12, DSC3, ATP2B2, LARGE1, ZMYND12, B3GNT3, SP1, PRKCQ, RCSD1, PRICKLE1, CSF2, DOLPP1, KCNN4, HSD17B8, HOXD3, FETUB, DPP8, REC8, GUCD1, MYO10, PKLR, SLC17A1, LTBP2, H2AC6, CHST15, TLCD4, BRINP1, N4BP3, KCNK3, ASZ1, IRS1, KCNA4, GLI2, A1BG, AKAP1, NCKAP1, MLLT3, HOXD8, GFRA3, RTN4RL2, PDE3A, SIPA1L2, TMPRSS6, CYP4B1, C6, FADS1, SERPINF2, C8G, MVK, ACTG1, TNNT2, GZF1, TDP2, COPS7B, ARHGEF40, ANK1, DDR2, PPP3CB, CYC1, NCK2, POPDC1, SHISA2, YPEL4, RPL31, SLC35F2, AK2, HBP1, ZSCAN18, TRA2A, TRIB2, MS4A8, MEOX2, LSR, SERPINA11, RIC8B, GOLGA8K, SLC39A6, MAP4K2, CEP104, TMEM59L, HEMGN, CNTFR, FHOD3, SIGLEC11, PLG, CKAP2L, HIF3A, FLRT2, ATP5MC3, TMT1A, BCL11B, FAT2, TRPM4, CLUH, KCNS3, FZD4, ZNF691, RFPL2, C5, SLC16A10, GALNT9, TMCC3, ARFGEF1, MGLL, SLC31A1, AGRN, FURIN, NEK9, FOXC1, CKM, CMTM7, PDPN, RYR2, HINT2, CD80, CRIP3, ITIH4, SAA4, PLCL2, CYP2C18, HS3ST3B1, R3HDM1, PECR, APBB1, UBL7, FEM1B, ZBTB25, RTN4R, PKIA, OR2W3, EFNB3, SDE2, SOX7, GUCA2A, PI16, H2BC26, PTPN14, SIX1, AHI1, ACOX2, PLXNA1, MAST2, PITPNM1, SORBS2, KRT19, DIO1, RRAD, VGLL3, PTH1R, IKZF4, MRGPRF, TBC1D9, TMEM25, RNF19B, PTP4A1, RO60, HP, SLC13A5, DUSP28, RUMY2, ACVR1B, CAMK2G, F10, ATP5F1A, CREB5, BCL9, FKRP, OBSCN, TP53, SSMEM1, WNT2, ZNF230, SLC2A13, LTBP4, DNAAF1, KCNK6, SPTB, KLF12, KCNQ1, WASF3, FSTL4, TAL1, HEG1, SCUBE2, CMKLR1, TTC9, CAND2, ATP1A3, ERAL1, DNAJC22, COL12A1, RAB5B, UMOD, ARHGEF28, PPID, BCO1, ADAMTS7, GEM, FA2H, CEP164, CLEC14A, NTMT2, FYCO1, NIPAL1, CARD16, SOX4, F11R, AHSP, FGFR3, AKAP8L, TOP1, ENG, SPHKAP, PLAC9, DHTKD1, CEP20, EFNA5, ZFPL1, GGT6, ZDHHC1, TRIM63, HBG1, XIRP1, DEPDC4, MRPL10, AGPAT2, LIN37, VTN, SLITRK5, H2AJ, BAD, SMPDL3B
